Source: Rummagene, which extracts columns of genes from supplementary tables. Genes are given as human symbols even where the study used another organism, and not in the table's order.

Genes (112): ABCA1 ABCA7 ABI3 ACE ADAM10 ADAM17 ADAMTS1 ADAMTS4 AGRN ALPK2 ANKRD31 ANKRD55 APH1B APOE APP ARL17B ARRDC4 ATP5F1C ATP8B4 BCAS3 BIN1 BLNK BZW2 CACNA1A CACNA1G CASS4 CD2AP CD33 CLMN CLNK CLU CNTNAP2 COBL COX7C CR1 CRADD CTNNA2 CTSB CTSH DOC2A DSG2 ECHDC3 EDAR EPHA1 FBXL7 FERMT2 FOXF1 FRMD4A GAB2 GRN HAVCR2 HBEGF HESX1 HS3ST1 HS3ST5 ICA1 IL34 INPP5D IQCK JAZF1 KAT8 KIR3DL2 KLF16 LILRB2 LRIG1 MAF MAN2A1 MAPT MEF2C MME MRC1 MTHFD1L MYO15A MYO16 NCK2 NDUFAF6 NFIC NME8 NTN5 OR2B2 PDE7B PICALM PLCG2 PLEKHA1 PRDM7 PRKD3 PTK2B RASGEF1C RBCK1 RHOH SAP30L SETD7 SHARPIN SIGLEC11 SLC10A2 SNX1 SORL1 SORT1 SPON1 SPPL2A TGM6 TLN2 TMEM106B TNFSF12-TNFSF13 TNIP1 TNRC6A TREM2 TSPAN14 TSPOAP1 UMAD1 WDR81 WWC1
Column: 41380_2023_2076_MOESM1_ESM.xls-Supplementary_Table_1-Unnamed_2
Caption: 2009, with the identification of three new loci close to or within the CLU, CR**1**  supplementary tables 1-2

Genes (122): ABCA1 ABCA7 ABI3 ACE ADAM17 ADAMTS1 ADAMTS4 AGRN ALPK2 ANK3 ANKH ANKRD31 ANKRD55 APH1B APP ARL17B ARRDC4 ATP5F1C ATP8B4 BCAS3 BCKDK BIN1 BLNK BZW2 CACNA1A CACNA1G CASS4 CD2AP CD33 CLMN CLNK CLU CMIP CNTNAP2 COBL COX7C CR1 CRADD CTNNA2 CTSB CTSH DOC2A DSG2 EDAR EED EPHA1 FBXL7 FERMT2 FOXF1 FRMD4A GAB2 GRN HAVCR2 HBEGF HESX1 HLA-DQA1 HS3ST1 HS3ST5 ICA1 IDUA IL34 INPP5D IQCK JAZF1 KIR3DL2 KLF16 LILRB2 LRIG1 MAF MAMSTR MAN2A1 MEF2C MEIOSIN MINDY2 MME MRC1 MS4A4A MTHFD1L MYO15A MYO16 NCK2 NDUFAF6 NFIC OR2B2 PDE7B PLEKHA1 PRDM7 PRKD3 PTK2B RASGEF1C RBCK1 RHOH SAP30L SCIMP SEC61G SETD7 SHARPIN SLC10A2 SLC24A4 SLC2A4RG SNX1 SORL1 SORT1 SPDYE3 SPI1 SPON1 SPPL2A TGM6 TLN2 TMEM106B TNIP1 TNRC6A TPCN1 TREM2 TSPAN14 TSPOAP1 UMAD1 USP6NL WDR12 WDR81 WNT3 WWC1
Column: 41380_2023_2076_MOESM1_ESM.xls-Supplementary_Table_1-Unnamed_6
Caption: 2009, with the identification of three new loci close to or within the CLU, CR**1**  supplementary tables 1-2

Paper: PMC10615767
